Source: Rummagene, which extracts columns of genes from supplementary tables. Genes are given as human symbols even where the study used another organism, and not in the table's order.

Genes (30): ARF6, CHMP1A, CHMP1B, CHMP2A, CHMP2B, CHMP3, CHMP4A, CHMP4B, CHMP4C, CHMP5, CHMP6, HGS, HPSE, IST1, MVB12A, MVB12B, PDCD6IP, PLD2, SNF8, STAM, STAM2, TSG101, VPS25, VPS28, VPS36, VPS37A, VPS37B, VPS37C, VPS37D, VPS4A
Column: 12276_2019_226_MOESM1_ESM.docx-1-Gene; 12276_2019_226_MOESM1_ESM.docx-1-Ensembl_identifier
Caption: of proteins that have been reported to play roles in the biogenesis (see Tables **S1**)  Supplementary Information

Genes (22): ACHE, ACTB, ANXA2, CD63, CD81, CD9, EEF1A1, ENO1, FASLG, FLOT2, GAPDH, GIPC1, HSP90AA1, HSPA8, LAMP1, MLKL, PDCD6IP, SDC1, SDC2, SDCBP, TFRC, TSG101
Column: 12276_2019_226_MOESM1_ESM.docx-2-Gene; 12276_2019_226_MOESM1_ESM.docx-2-Ensembl_identifier
Caption: of proteins that have been reported to play roles in the biogenesis (see Tables **S1**)  Supplementary Information

Genes (11): ARF6, ARRDC1, CAPN1, CASP3, ITGB1, MMP14, PLD2, RAB22A, TGM2, TSG101, VAMP3
Column: 12276_2019_226_MOESM1_ESM.docx-3-Gene; 12276_2019_226_MOESM1_ESM.docx-3-Ensembl_identifier
Caption: of proteins that have been reported to play roles in the biogenesis (see Tables **S1**)  Supplementary Information

Paper: PMC6418293
